Gene lists read by software from the paper's tables and supplementary files (Rummagene). Names were converted to human gene symbols, whatever the organism studied; row order is not kept.

Genes (301): EIF3D, CDC5L, ERLIN2, LARP4B, DHX9, RBM39, DDX5, RPL27, IVNS1ABP, PRPF8, SRRM1, CCT5, PSMC6, EIF4B, PUF60, NUCLEOLIN, EIF3A, PRRC2A, VIM, EIF3L, SRSF1, RPL19, TUBB4A, LUC7L2, RPL31, DDX3X, RPL14, RPL23, RIF1, RPS18, RPL22L1, RPL36A, UBR5, RPS19, RPL6, LUC7L3, PSMC3, PRPF3, YBX1, U2AF2, RCL1, RPS23, RIOK1, MYBBP1A, PDCD4, DDX41, SNRNP40, GTPBP4, CHTOP, RPS26, PSMD11, CLASP2, CORO1C, PSMD2, RPS3A, MRPS25, OTUD4, RPL24, MTDH, CAPRIN1, PA2G4, ZC3HAV1, RPS25, PRPF6, DDX21, RPL30, ASCC3, NCBP1, IARS1, EEF2, ATAD3A, PABPC4, PRPS2, YTHDF2, RPL13A, RPS3, DHX30, PSMD14, RPS4X, PSMD1, RPS7, TMEM33, RPL10, MYO1B, GTF3C3, SDAD1, RPL7A, MATR3, MYH10, CPSF6, GNL3, NUDT21, SRSF3, RPL36, H2BC15, KCTD17, RPS13, DDX17, PSMD8, CPSF7, EIF3I, GNL2, HNRNPC, RPS8, MID1, EXOSC9, RPL37A, LARP1, FAU, RPL15, RRBP1, TUBB3, RBM28, SNRPN, RPS21, FAM120A, RACK1, DDX23, PSMC2, CCDC124, PSMD13, PRPSAP1, RPS15, KCTD5, PSMC1, EIF3J, TMOD3, RPL22, SYNCRIP, RFC3, EIF3G, EIF6, RPL9, PELP1, OBI1, RPS2, RRP12, STAU1, MAP1B, EFTUD2, RBM26, MYH9, ATP1A1, FARSB, RPSA, ILF2, DHX15, U2AF1, SPTBN1, ZC3H18, WDR77, RBM25, NAP1L1, EIF4A3, RPS11, PRMT5, EIF3B, EIF3K, RPS14, EIF3C, EIF3E, RBM27, RPL28, HNRNPK, PRPSAP2, PSMD3, TRMT1L, PSMC4, RPL35, FARSA, BMS1, EIF3F, RPS15A, YTHDC1, ACIN1, IGF2BP3, RPL3, RPS24, USP39, SNRPD3, RPS9, RPLP0, ALDH1B1, MRPS27, RPL34, RPL26, PRPF31, RPLP2, LRPPRC, ALYREF, MARK2, IRS4, JAK1, RPS6, IPO8, SNRPD2, SPTAN1, U2SURP, RPL21, PYCR1, EIF3H, PSMD7, RPL4, EXOSC10, HNRNPM, SNRNP200, EIF3M, PSMD4, RPL18, SF3B1, PSMC5, MOV10, PSMD12, HNRNPF, RPL32, PRPF4, RPL8, DDX50, RPL23A, CEP170, ZNF622, VCP, SRRT, RPL35A, RCN2, SRPK1, RPL29, RPS20, RPL17, COPG2, TJP2, RPL18A, RPS12, LIMA1, GOLGA3, HNRNPU, CLNS1A, IGF2BP1, RBM10, THOC2, RPS10, RPL11, CCT3, PABPC1, DDX20, PRRC2C, MCM7, GTF3C4, BRIX1, ABCF2, RPS16, MTREX, PRPS1, SERBP1, RPL7, RBM14, NOC4L, PGAM5, RBMX, LARP4, RPL13, GEMIN4, RPS27, SCAF4, ANKRD28, TEX10, RPL10A, PSMD6, STK38, EIF4A1, EMD, HNRNPR, KIF11, MRPS17, SF3B3, FRYL, RSL1D1, SRSF2, RPL5, ALDH1L2, SRPK2, XPOT, HNRNPD, ILF3, ARCN1, RPL38, SART1, NAMPT, PSMD10, PRPF19, P4HA1, RPL12, NOP2, ABCD3, MRPS22, SUN2, TECR, RPS17, SNRPD1, RPL27A, GTF3C2
Column: 41420_2017_Article_3.nxml--Gene_ID
Caption: As we have shown previously, the MID**1**  Statistical analysis of proteins identified mass spectrometry analysis of MID1 immunoprecipitatesABCD3ABCF2ACIN1ALDH1B1ALDH1L2ALYREFANKRD28ARCN1ASCC3ATAD3AATP1A1BMS1BRIX1CAPRIN1CCDC124CCT3CCT5CDC5LCEP170CHTOPCLASP2CLNS1ACOPG2CORO1CCPSF6CPSF7DDX17DDX20DDX21DDX23DDX3XDDX41DDX5DDX50DHX15DHX30DHX9EEF2EFTUD2EIF3AEIF3BEIF3CEIF3DEIF3EEIF3FEIF3GEIF3IEIF3JEIF3KEIF3LEIF3MEIF3S3EIF4A1EIF4A3EIF4BEIF6EMDERLIN2EXOSC10EXOSC9FAM120AFARSAFARSBFAUFRYLGEMIN4GNB2L1GNL2GNL3GOLGA3GTF3C2GTF3C3GTF3C4GTPBP4HIST1H2BNHNRNPCHNRNPDHNRNPFHNRNPKHNRNPMHNRNPRHNRNPUIARSIGF2BP1IGF2BP3ILF2ILF3IPO8IRS4IVNS1ABPJAK1KCTD17KCTD5KIF11LARP1LARP4LARP4BLIMA1LRPPRCLUC7L2LUC7L3MAP1BMARK2MARSMATR3MCM7MID1MOV10MRPS17MRPS22MRPS25MRPS27MTDHMYBBP1AMYH10MYH9MYO1BNAMPTNAP1L1NCBP1NCLNOC4LNOP2NUDT21OTUD4P4HA1PA2G4PABPC1PABPC4PDCD4PELP1PGAM5PRMT5PRPF19PRPF3PRPF31PRPF4PRPF6PRPF8PRPS1PRPS2PRPSAP1PRPSAP2PRRC2APRRC2CPSMC1PSMC2PSMC3PSMC4PSMC5PSMC6PSMD1PSMD10PSMD11PSMD12PSMD13PSMD14PSMD2PSMD3PSMD4PSMD6PSMD7PSMD8PUF60PYCR1RBM10RBM14RBM25RBM26RBM27RBM28RBMXRCL1RCN2RFC3RIF1RIOK1RNF219RNPC2RPL10RPL10ARPL11RPL12RPL13RPL13ARPL14RPL15RPL17RPL18RPL18ARPL19RPL21RPL22RPL22L1RPL23RPL23ARPL24RPL26RPL27RPL27ARPL28RPL29RPL3RPL30RPL31RPL32RPL34RPL35RPL35ARPL36RPL36ARPL37ARPL38RPL4RPL5RPL6RPL7RPL7ARPL8RPL9RPLP0RPLP2RPS10RPS11RPS12RPS13RPS14RPS15RPS15ARPS16RPS17RPS18RPS19RPS2RPS20RPS21RPS23RPS24RPS25RPS26RPS27RPS3RPS3ARPS4XRPS6RPS7RPS8RPS9RPSARRBP1RRP12RSL1D1SART1SCAF4SDAD1SERBP1SF3B1SF3B3SKIV2L2SNRNP200SNRNP40SNRPD1SNRPD2SNRPD3SNRPNSPTAN1SPTBN1SRPK1SRPK2SRRM1SRRTSRSF1SRSF2SRSF3STAU1STK38SUN2SYNCRIPTECRTEX10THOC2TJP2TMEM33TMOD3TRMT1LTUBB3TUBB4AU2AF1U2AF2U2SURPUBR5USP39VCPVIMWDR77XPOTYBX1YTHDC1YTHDF2ZC3H18ZC3HAV1ZNF622

Paper: PMC5841321
